Paper: PMC12263363
Gene lists read by software from the paper's tables and supplementary files (Rummagene). Names were converted to human gene symbols, whatever the organism studied; row order is not kept.

Column: Table4.csv--Unnamed_0; Table4.csv--gene_symbol
Genes (982): AASS, ABCB1, ABITRAM, ABLIM1, ACAA2, ACAT1, ACOT13, ACSF2, ACSL1, ACSL3, ACSL4, ACTA1, ACTB, ACTN1, ACVR1, ADAM10, ADAM23, ADAMTS5, ADAMTSL2, ADAMTSL3, ADGRG6, ADGRL3, ADH1B, ADIPOQ, ADIRF, ADM, ADSS2, AEBP1, AFG3L2, AGTR1, AIFM1, AIMP2, AK1, AK6, AKAP12, AKAP13, AKR1C1, AKT3, ALAD, ALAS1, ALDH1A1, ALDH1L1, ALDOC, AMD1, AMIGO2, ANGPT2, ANGPTL2, ANK1, ANKRD11, ANKRD2, ANKRD28, ANO1, ANXA1, ANXA3, ANXA4, AOC3, AOPEP, AP1S2, APOB, APOBEC2, APOD, APOE, APOO, AQP3, AR, ARGLU1, ARHGAP1, ARHGEF9, ARL6IP1, ASAP2, ASB8, ASNS, ASPN, ATP13A3, ATP6V0A1, ATP6V0E2, AUH, AUTS2, AVEN, AZGP1, B3GALT2, BAG2, BAMBI, BBS9, BCHE, BCKDHB, BCKDK, BCL2L13, BDH1, BDNF, BEX1, BEX4, BGN, BHLHE40, BLVRB, BMP10, BMPR1B, BMX, BRINP3, BTAF1, BTG1, BTG2, BZW2, C1QTNF1, C1orf105, C2CD2, CACNA2D2, CADM1, CALB2, CAND2, CAPN3, CARMIL1, CASQ1, CAVIN2, CCDC51, CCDC69, CCL11, CCL21, CCL4, CCN1, CCN2, CCN5, CCNG2, CCNL1, CCNL2, CD200, CD36, CD63, CD69, CD9, CDC42EP3, CDC50B, CDC7, CDH11, CDK2AP2, CDK9, CDKN1C, CDO1, CEBPA, CELSR2, CEMIP, CEP83, CES2, CFH, CHGB, CHIC2, CHL1, CHN1, CHN2, CHRDL1, CHRNE, CHST15, CHSY1, CIAO2B, CISD1, CKB, CKMT2, CLGN, CLIC5, CLK1, CLU, CMC2, CNN3, COL14A1, COL16A1, COL18A1, COL1A1, COL1A2, COL3A1, COL4A1, COL4A2, COL4A5, COL5A1, COL5A2, COL6A2, COLEC11, COLGALT2, COLQ, COMP, COPS3, COPS5, COQ2, COQ9, CP, CPE, CPT2, CPTP, CPVL, CRADD, CREB3L2, CRIP1, CRIP2, CRISPLD2, CRYBB3, CSRP1, CSRP2, CTNNB1, CTSF, CTSK, CTXND1, CUEDC1, CUTC, CXADR, CXCR4, CYB5A, CYC1, CYP26B1, CYP4B1, DACT1, DAP, DAPK1, DAZAP2, DCHS1, DCXR, DDAH1, DDX3Y, DECR1, DERA, DET1, DGKI, DGKZ, DHRS11, DHRS9, DHX35, DIRAS3, DIXDC1, DKK3, DLAT, DLD, DLK1, DLST, DNAJB1, DNAJB5, DNASE1L3, DOK5, DPT, DPYSL2, DPYSL3, DRD4, DSC1, DSE, DSG2, DUSP1, DUSP6, DUSP7, DVL1, DYNLL1, ECHS1, ECI2, ECM2, ECSIT, EDNRA, EEF1A1, EFEMP1, EFEMP2, EFHC1, EFHC2, EGLN3, EGR1, EGR2, EGR3, EHD4, EIF1AY, EIF5B, ELN, ENDOG, ENG, ENO1, ENO2, ENO3, ENPP2, EOGT, EPHA4, EPN3, EPS8, ESM1, ETFDH, ETNPPL, ETV5, EVL, EYA1, F13A1, FABP5, FAM107A, FAM114A1, FASTKD1, FBLN1, FBLN2, FBLN5, FBN1, FBN2, FBXO40, FBXW7, FCGRT, FCN3, FDX1, FEM1C, FGF18, FGF7, FGL2, FHL2, FHOD3, FKBP11, FKBP3, FLNA, FLNC, FMOD, FMR1, FN1, FOS, FOSB, FOXO4, FRZB, FSTL1, FUBP3, FZD6, GABBR1, GABRA4, GABRB1, GADD45A, GADD45B, GALNT7, GAS1, GAS2, GATB, GATM, GBE1, GCAT, GCDH, GCHFR, GCNT2, GDF10, GEM, GHR, GJA5, GLOD4, GLRX2, GMPR, GNAO1, GNB5, GNG11, GNMT, GOLGA8A, GPC3, GPM6A, GPN3, GPR22, GPRASP1, GPX1, GPX7, GRAMD1B, GRB10, GRB14, GRIN2C, GRPEL1, GSN, GTF3A, GTPBP8, GUCY1B1, GUSB, H1-10, H1-2, H2BC21, H2BC5, H3-3A, HACD2, HADH, HAMP, HAND1, HDDC2, HEG1, HEPH, HES1, HEY2, HIGD1B, HK2, HLA-DRA, HMGB2, HMGCS2, HMGN1, HMGN2, HOMER1, HOMER2, HOOK2, HOPX, HPR, HRC, HSPA2, HSPB6, HSPG2, HTR2B, HTRA1, HYAL1, ID1, ID2, ID3, ID4, IDH2, IER2, IER3, IER5, IFI27, IFIT1, IFITM1, IFT20, IGFBP2, IGFBP3, IL33, IMPA2, INHBB, INPP1, INPP4B, INPP5F, IPO13, IRF3, IRX4, IRX5, ISLR, ITGBL1, ITM2A, JAG1, JCAD, JCHAIN, JUNB, KANK3, KCNA5, KCNJ2, KCNJ3, KCNJ8, KCNK1, KCNK3, KCNN2, KCTD9, KDELR2, KDM3A, KDM5D, KDM7A, KIF1C, KIFAP3, KIT, KLF10, KLF11, KLHL24, KLHL3, KLHL41, KLHL7, KPNA3, KRT18, KRT19, KTN1, LACTB2, LAMB1, LAMB2, LAPTM4B, LARGE1, LARP6, LBH, LDB2, LDB3, LETMD1, LGMN, LIMCH1, LOC728392, LOX, LOXL1, LPCAT3, LPCAT4, LPGAT1, LPL, LRP5, LRRC17, LRRC2, LRRC20, LRRC49, LSM14B, LTBP1, LTBP2, LTBP3, LTBP4, LUM, LXN, LYRM1, LYSET, LYVE1, LZTFL1, MAB21L2, MACROD1, MAFB, MAFF, MAGED1, MAN1B1, MAN2C1, MAP3K5, MAPKAPK3, MAPT, MARCKSL1, MARCO, MAVS, MCAM, MCCC1, MCCC2, MCOLN3, MCUB, MCUR1, MEIS2, MEST, MFAP4, MFAP5, MFHAS1, MGP, MICAL2, MID1IP1, MIF, MLLT11, MLPH, MLXIP, MMD, MN1, MPC2, MPPED2, MRC1, MRPL13, MRPL16, MRPL22, MRPL33, MRPL34, MRPL39, MRPL40, MRPL46, MRPL48, MRPL58, MRPS22, MRPS30, MRPS31, MRPS33, MRPS35, MRTFB, MS4A4A, MSLN, MSRB2, MTERF3, MTIF2, MTR, MTUS2, MTX2, MXRA5, MXRA7, MXRA8, MYBL1, MYH10, MYH11, MYH6, MYH7, MYH7B, MYL2, MYL3, MYL4, MYL7, MYO15B, MYO1D, MYO5C, MYOZ1, MYRIP, NAA15, NALF2, NAMPT, NAP1L3, NAV2, NBEAL2, NBL1, NBPF1, NCBP3, NCKIPSD, NDRG4, NDUFA7, NDUFA9, NDUFAF1, NDUFB6, NDUFS1, NDUFS3, NDUFS4, NDUFS6, NDUFV2, NEB, NES, NFASC, NFE2L2, NFIC, NFIL3, NFKBIA, NFU1, NHERF2, NIPSNAP3B, NISCH, NLGN1, NME3, NMNAT2, NMRK2, NOAZFP, NOP10, NOX4, NPEPL1, NPIPA1, NPPA, NPPB, NPTX2, NPY1R, NR2F1, NR2F2, NR4A2, NR4A3, NRTN, NTRK2, NUMA1, ODC1, OGDH, OGDHL, OGN, OGT, OLFML1, OLFML3, OMD, OSBPL2, PABPC1, PACRG, PAIP2B, PALLD, PALMD, PAM, PARP1, PARVB, PCDH7, PCMTD2, PCNT, PCOLCE2, PCP4, PCSK1N, PCYOX1, PDCD5, PDE2A, PDE4B, PDE4DIP, PDE8B, PDHB, PDHX, PDIA3, PDLIM2, PDLIM3, PDP1, PDSS2, PDZRN3, PECAM1, PER3, PEX7, PFKFB2, PFKFB3, PFKM, PGBD5, PGM1, PHACTR1, PHLDA1, PHYH, PI4KA, PIEZO1, PINK1, PKD2, PKIA, PLAT, PLCB1, PLCE1, PLCL1, PLD3, PLEKHA1, PLEKHO1, PLIN1, PLPP3, PLSCR4, PLVAP, PLXND1, PNMA1, PNMA8A, PODXL, POLB, POLR1D, POM121C, POPDC3, POSTN, PPA1, PPFIBP1, PPIB, PPIG, PPP1R15A, PPP1R1A, PPP1R3A, PPP2R3A, PPP2R5C, PRCP, PRDX4, PRELP, PREPL, PRG4, PRKAG2, PRKAR2B, PRR16, PRSS23, PRUNE2, PSIP1, PSMA3, PSMA4, PSMB6, PSMD14, PSMD7, PTBP1, PTDSS1, PTGS1, PTGS2, PTP4A3, PTPN3, PTS, PUDP, PUS7, PXDN, PXMP2, PXN, PYGM, QRSL1, QSOX1, RAB11FIP1, RAB15, RAB33A, RAB3A, RAB9A, RABAC1, RAI14, RAMP1, RARRES2, RASL11B, RASL12, RBFOX1, RBM3, RBP4, RCAN2, RCOR3, RELN, REV1, REXO2, RGS11, RGS2, RGS4, RHOB, RHOF, RHOQ, RIDA, RMDN1, RNASE4, RNASE6, RND3, RNF115, RNF216, ROBO1, ROGDI, RPL10A, RPL27A, RPL3, RPL3L, RPP14, RPS3, RPS4Y1, RPS6KA3, RRAD, RRN3, RSAD2, RSBN1, RTN3, RTN4, RUSF1, RWDD1, RWDD2A, RXYLT1, RYR2, S100A8, SAR1B, SAT1, SCGB1D2, SCN1B, SCN5A, SCRG1, SDC2, SDC3, SDF4, SDHB, SEC14L5, SEC16A, SEC31A, SELENBP1, SELP, SERPINA3, SERPINE1, SERPINE2, SERPINI1, SETBP1, SFRP4, SGCE, SH3BGR, SH3BP4, SH3GL2, SH3GLB2, SH3YL1, SHB, SHC1, SHTN1, SLBP, SLC12A7, SLC14A1, SLC16A1, SLC16A7, SLC1A3, SLC20A1, SLC25A6, SLC2A10, SLC30A1, SLC35A1, SLC35G2, SLC38A1, SLC39A8, SLC47A1, SLC5A1, SLC6A6, SLC75A1, SLC8A1, SLCO3A1, SLCO4A1, SLIT3, SLN, SLPI, SMAD7, SMARCD3, SMPX, SMYD2, SNAI2, SNAP25, SNRNP25, SNRPE, SNRPG, SORT1, SOSTDC1, SPARC, SPOCK1, SPON1, SPRY4, SRSF5, SSR3, STARD7, STAT3, STAT4, STEAP3, STK39, STOML2, SUCLA2, SULF1, SV2B, SYNPO, TAGLN, TAGLN2, TAX1BP1, TBL1XR1, TBX5, TCEA2, TCEAL2, TCF15, TCF21, TCF7L1, TEFM, TESC, TF, TFRC, TGFB1I1, TGFBR3, THBS2, THBS3, THBS4, THY1, TIE1, TIGAR, TIMM8B, TIMP1, TIMP3, TINAGL1, TJP2, TKTL1, TLN2, TM6SF1, TM7SF2, TM9SF1, TMED2, TMEM100, TMEM135, TMEM140, TMEM176B, TMEM223, TMEM248, TMEM259, TMEM38B, TMEM43, TMEM45A, TNC, TNFAIP8, TNFRSF11B, TNFRSF12A, TNFRSF13B, TNNI1, TNNI3, TNS3, TOR1AIP1, TPD52L1, TPGS2, TPM2, TPM3, TPRKB, TRAF5, TRDN, TRIP6, TRMT5, TRMT61B, TRRAP, TSC22D3, TSFM, TSPAN13, TSPAN3, TSPAN4, TSPAN7, TSPAN8, TSPYL2, TST, TTC1, TUBA4A, TUBG1, TULP4, TUSC3, TWF2, TYRP1, UBA3, UBAP2, UBE2G1, UBE2S, UBN1, UCHL1, UGT2B4, UPK3B, UPP1, USP11, USP13, USP9Y, UTP11, VASH1, VCAN, VEGFA, VIM, VPS8, VSIG4, VSNL1, VWA8, VWF, WARS1, WBP1L, WIPI1, WWP1, XK, XYLT1, ZBTB43, ZDHHC13, ZEB2, ZFP36, ZFP36L2, ZFYVE16, ZHX2, ZNF148, ZNF232, ZNF423, ZNF512B, ZNF83, ZNF91

Column: Table3.csv--Unnamed_0; Table3.csv--gene_symbol
Genes (1620): A4GALT, AAMDC, ABAT, ABCA1, ABCA6, ABCA8, ABCB8, ABCD2, ABCD4, ABCF3, ABCG2, ABHD11, ABHD14B, ABI3BP, ABRA, ABRACL, ACAD10, ACADL, ACAT2, ACBD4, ACOT4, ACRBP, ACSBG1, ACSM3, ACTG2, ADA2, ADAM19, ADAM32, ADAM33, ADAMTS1, ADAMTS15, ADAMTS9, ADAMTSL5, ADCK1, ADGB, ADGRA2, ADGRG7, ADGRL3, ADH1B, ADIG, ADIPOQ, ADISSP, ADM, ADRA1D, ADRB1, ADSS1, AEBP1, AGTR1, AGXT, AK6, AKAP4, AKR1C1, ALDH1A3, ALDH4A1, ALDH5A1, ALDH6A1, ALKBH3, ALOX5AP, ALPG, AMD1, AMPH, ANGPTL1, ANGPTL7, ANHX, ANKRD13A, ANKRD29, ANKRD36, ANKS4B, ANKZF1, ANO7, ANTKMT, ANTXR1, ANXA2, AOAH, AOC2, AOPEP, AP1S2, APC2, APCDD1, APLP1, APOB, APOBEC2, APOD, APOM, AQP2, AQP3, ARFGAP3, ARFGEF3, ARFRP1, ARHGAP1, ARHGAP11A, ARHGAP20, ARHGAP24, ARHGAP36, ARHGAP4, ARHGAP44, ARHGEF1, ARL4A, ARPIN, ARRDC3, ART3, ART4, ASCC2, ASMTL, ASPM, ASPSCR1, ASRGL1, ATAT1, ATF3, ATF6B, ATG2A, ATP13A2, ATP1A1, ATP1A2, ATP1B3, ATP5MC1, ATP6V1G2, ATP8B2, ATRNL1, ATXN3L, ATXN7L1, AXIN1, AZU1, B3GNT6, B3GNT7, B9D2, BANF2, BARD1, BATF, BBLN, BBS10, BBS9, BCL2, BCL2L15, BEND4, BEND5, BET1L, BEX1, BIRC7, BMAL2, BMP4, BMP6, BOD1L1, BPIFA1, BRD3OS, BSG, BTBD8, BTBD9, BTN1A1, BUB1B, C10orf143, C10orf71, C11orf65, C12orf75, C14orf132, C16orf82, C16orf89, C19orf44, C1QTNF1, C1QTNF3, C1QTNF7, C1S, C1orf105, C1orf198, C20orf204, C2orf92, C3AR1, C4orf46, C5AR2, C5orf46, C6, C7orf33, CA10, CA3, CABP2, CACNB4, CADM3, CALR3, CALU, CAMK1G, CAMKV, CAPN12, CAPN15, CAPZA1, CARD16, CARD19, CARMIL3, CARNS1, CASP3, CASP8AP2, CASTOR1, CBARP, CBLN2, CCDC102A, CCDC124, CCDC146, CCDC167, CCDC169, CCDC178, CCDC191, CCDC3, CCDC61, CCDC88C, CCL11, CCL17, CCL2, CCL21, CCL5, CCN2, CCN5, CCNA2, CCND1, CCND2, CCNG2, CCP110, CCR1, CCR8, CCT2, CCT5, CD14, CD163, CD19, CD1D, CD2, CD24, CD244, CD274, CD276, CD3D, CD69, CD81, CDC42BPB, CDC42BPG, CDC6, CDC7, CDCA2, CDCA3, CDH1, CDH12, CDIN1, CDK18, CDK5, CDK5R2, CDKN1B, CDKN3, CDRT15, CEACAM19, CEACAM8, CEBPA, CEBPE, CELA1, CENPA, CENPB, CENPL, CENPM, CENPN, CENPV, CEP126, CEP19, CEP68, CEP85, CEP85L, CFAP161, CFAP263, CFAP61, CFAP69, CFAP73, CFC1B, CFH, CFP, CH25H, CHAC2, CHD5, CHGB, CHIT1, CHL1, CHPF, CHRDL1, CHRNA2, CHRNE, CHST10, CHST14, CHST7, CIART, CIDEC, CILK1, CIMIP6, CLASRP, CLBA1, CLCN6, CLDN17, CLDN6, CLEC12B, CLEC4C, CLEC4G, CLIC1, CLIP3, CLK2, CLSTN2, CLU, CLUH, CMC2, CMKLR1, CMTM1, CNGB1, CNGB3, CNIH4, CNN1, CNNM3, CNPY3, CNTN4, COL11A1, COL8A1, COL9A1, COL9A3, COLGALT2, COMP, COPE, COPZ2, CORT, CP, CPE, CPOX, CPSF7, CPT1C, CPT2, CPXM2, CRACD, CRACDL, CRB2, CREB3L3, CRELD1, CREM, CRHR2, CRIP2, CRISPLD1, CRY2, CRYM, CSH1, CSRNP3, CST3, CST9, CSTB, CT83, CTCFL, CTF1, CTSA, CTSD, CTSF, CTSW, CXADR, CXCL12, CXCL16, CXCR2, CXCR3, CXorf58, CXorf65, CYB5R1, CYBRD1, CYP1B1, CYP27C1, CYP2A13, CYP2R1, CYP46A1, CYP4A11, CYP4B1, CYRIA, CYRIB, CYS1, CYSLTR1, DACH2, DAPK2, DCAF16, DCAF17, DCBLD2, DCLK1, DDI1, DDIT4L, DDX21, DDX39A, DDX3Y, DEUP1, DGKB, DGKD, DGKG, DHCR24, DHODH, DHRS11, DHRS3, DHRS7B, DHRS7C, DHRSX, DHTKD1, DHX35, DHX38, DHX57, DIPK1C, DIRAS3, DISP1, DKK2, DKK3, DLG1, DLGAP4, DLX3, DMC1, DNAJB5, DNAJB6, DNAJC17, DNAJC6, DNASE1L3, DNM1, DNMT3L, DNTTIP1, DOK6, DOLK, DPH2, DPPA2, DPPA5, DPYSL2, DRC9, DRD1, DSC1, DSCAM, DSEL, DSPP, DTL, DTX4, DUS3L, DUSP18, DXO, DYNLT5, DZIP1, E2F8, EBF4, EBP, ECH1, ECHDC3, ECM2, ECRG4, ECT2, EDIL3, EDN1, EDN2, EEIG1, EFCAB12, EFHD1, EGFL7, EHHADH, EIF1AX, EIF1AY, EIF1B, EIPR1, ELAVL3, ELF3, ELL, ELMO1, ELOC, ELOVL2, ELOVL5, EMC10, EME1, EMILIN3, EMP3, ENAM, ENDOG, ENO1, ENOX1, ENPP5, ENTPD5, EOMES, EPCAM, EPHX2, EPN1, ERI3, ERVFRD-1, ESM1, ESRP1, ETNPPL, EXOC6B, F10, F12, FABP6, FADS3, FAM110B, FAM117B, FAM13C, FAM161A, FAM167B, FAM185A, FAM193B, FAM216B, FAM217B, FAM47B, FAM50B, FAM76A, FAR2, FAXDC2, FBLN1, FBLN2, FBLN5, FBN2, FBN3, FBXL15, FBXL2, FBXL22, FBXO24, FBXO32, FBXO40, FBXO5, FBXW9, FCER1G, FCGBP, FCGR3B, FCGRT, FCN3, FES, FFAR2, FGF1, FGF11, FGF13, FGF21, FGL1, FIBIN, FIGLA, FIGN, FMNL3, FMO3, FMO4, FMOD, FMR1, FNDC1, FOSL1, FOXA2, FOXD1, FOXO6, FOXR2, FPR1, FREM1, FRZB, FST, FTHL17, FUT4, FUT5, FXYD1, FXYD4, FZD7, GAA, GAB2, GAB3, GABRA4, GABRB1, GABRD, GAL3ST3, GALK1, GALNT14, GALNT15, GAP43, GARIN4, GATA6, GATM, GBE1, GCA, GCAT, GCG, GCGR, GCNT3, GCNT4, GDF10, GDF15, GDF9, GDPGP1, GEMIN4, GFPT2, GFRA3, GFRA4, GGH, GHR, GJD2, GK2, GK3, GKN2, GLA, GLIPR1, GLRB, GLRX2, GLT8D2, GNG8, GNL3, GNLY, GNPNAT1, GOLGA7B, GPAM, GPC2, GPC3, GPC5, GPC6, GPM6B, GPR143, GPR26, GPR35, GPR4, GPR87, GPRASP1, GPSM2, GRB14, GRIA3, GRID2, GRIN1, GRK3, GSN, GSTM1, GTF2I, GTF2IRD2, GXYLT1, GZMK, H1-3, H2AC15, H2AC16, H2AC6, H2AZ1, H2BC11, H3-3A, H3C1, HACD1, HAPLN4, HAS2, HAS3, HBB, HBE1, HCN2, HCN4, HCRTR2, HDGFL1, HEATR3, HEATR5B, HEPH, HERC5, HES5, HHEX, HID1, HINT3, HMCN1, HMGN2, HNRNPAB, HOGA1, HOOK1, HOPX, HOXC10, HOXC4, HOXD9, HPR, HRC, HRH1, HS3ST3A1, HSD17B11, HSD17B8, HSD3B7, HSF1, HSP90AB1, HSPA2, HSPB2, HSPB6, HSPBP1, HSPG2, HTR2B, HTRA1, ICA1, ICAM3, ICAM5, ID4, IDO1, IFNK, IGFBP3, IGFBP6, IGFN1, IGH, IGSF1, IGSF21, IKBIP, IL10RA, IL12A, IL13RA2, IL17A, IL17C, IL17D, IL17RB, IL17RE, IL18RAP, IL1RAP, IL20RB, IL2RB, IL36B, IL6, IL9R, INHA, INMT, INPP1, INPPL1, INSYN1, INTS3, INTU, IPPK, IQCC, IQGAP2, IRAK1, IRAK1BP1, IRF2BP1, IRF6, IRS4, ISLR, ITFG2, ITGA8, ITGBL1, ITIH1, ITM2B, ITPKA, ITPRID1, IZUMO1, IZUMO2, JAM3, JCHAIN, JMY, JSRP1, KANK1, KBTBD6, KCNA6, KCNAB2, KCNE1, KCNE3, KCNG1, KCNH3, KCNJ14, KCNJ3, KCNK3, KCNMA1, KCNMB1, KCNMB2, KCNN3, KCNRG, KCNT2, KCTD11, KDM5D, KHDC1, KIAA0753, KIF20B, KIR2DL3, KIR2DL5A, KIR2DS3, KIT, KITLG, KLHDC9, KLHL13, KLHL17, KLHL21, KLHL40, KLHL41, KLRB1, KLRC4, KLRD1, KPNA2, KREMEN1, KRT12, KRT18, KRT222, KRT33A, KRT40, KRT79, KRTAP2-1, LAD1, LALBA, LAMB2, LARP6, LCE1E, LCE3D, LCLAT1, LCN12, LCTL, LDHA, LDLR, LDOC1, LEKR1, LENG8, LGALS13, LGI4, LHFPL5, LHX3, LIAT1, LIG4, LIMK1, LIMS1, LIPG, LMCD1, LMNB1, LMNTD1, LMO3, LMOD1, LMOD2, LMTK2, LOC728392, LONRF2, LPCAT3, LRCH2, LRFN4, LRIG3, LRP11, LRP2BP, LRP5, LRP8, LRRC23, LRRC34, LRRC45, LRRC47, LRRC8B, LRRK2, LRTM2, LRTM3, LSAMP, LTB4R, LTBP2, LTBP3, LTC4S, LTF, LTV1, LXN, LY6D, LY75, LYSMD4, LYVE1, LYZL6, LZTS3, MAB21L2, MAB21L4, MACO1, MAMDC2, MAN2C1, MAOA, MAP2, MAP2K1, MAP4, MAPKBP1, MAPT, MARCHF11, MARVELD3, MAS1L, MBD5, MBLAC1, MBNL3, MBOAT1, MBOAT7, MC4R, MCF2L2, MCMDC2, MCOLN2, MCTP1, MDH1B, MED10, MEDAG, MEFV, MELK, MEOX2, METTL1, MFAP4, MFSD1, MGARP, MIA2, MICALL1, MIGA1, MIPOL1, MLPH, MME, MMP11, MMP2, MNS1, MOAP1, MOG, MPPED1, MRAP2, MREG, MRO, MROH6, MRPL17, MRPL47, MRPS6, MRTO4, MSANTD3, MSS51, MSTN, MT-ND6, MT1E, MTCH2, MTCL1, MTHFD2, MTMR3, MTURN, MVB12A, MXRA8, MYADML2, MYC, MYCL, MYEF2, MYEOV, MYH10, MYH11, MYH6, MYH7, MYL7, MYL9, MYO1D, MYO1E, MYOM1, MYOM2, MYOT, MYRF, MYRIP, NAA38, NAAA, NAGPA, NALF1, NAMPT, NANOS1, NANP, NAP1L2, NAP1L3, NAT1, NAT16, NCAM2, NCEH1, NCLN, NDST2, NECAB1, NEFH, NEK5, NEUROG2, NEXMIF, NFE2L1, NGFR, NHSL1, NINJ2, NIPA2, NIPSNAP1, NLRP6, NLRX1, NME1, NME3, NME7, NMRK1, NMU, NOD2, NOP10, NPBWR1, NPDC1, NPHS2, NPPA, NPPB, NR0B2, NR1H3, NR4A3, NRCAM, NREP, NRIP1, NRK, NSF, NSG1, NTN4, NTNG1, NTRK2, NUBP2, NUCB1, NUDT4, NUDT5, NUF2, NUMA1, NUMB, NUP62, NXPH2, OAZ3, OCEL1, OCIAD2, ODC1, OGA, OGDHL, OGFR, OLIG3, OMD, OR2L2, OR51E2, OR51I2, OR5L2, ORMDL2, OSBPL6, OSMR, OTOS, OTP, OTUD1, OTUD3, OTX2, OVOL3, P2RX5, P2RY14, P3H2, P4HTM, PABIR3, PABPC3, PACRG, PACSIN3, PAEP, PAFAH2, PAK1IP1, PANX1, PAPLN, PARM1, PARP16, PATZ1, PAX2, PAXX, PBK, PBXIP1, PCDH10, PCDH19, PCDH7, PCDHB2, PCDHGA8, PCK1, PCLAF, PCOLCE2, PCP4, PCSK1, PCSK5, PCYOX1L, PDE2A, PDE3B, PDE5A, PDE6H, PDGFC, PDGFRB, PDILT, PDZRN4, PENK, PF4V1, PFKFB4, PGK2, PHEX, PHGR1, PHLDA1, PHLPP2, PHTF2, PI15, PI16, PID1, PIERCE1, PIGW, PIK3IP1, PIK3R1, PIK3R6, PIM2, PIMREG, PIP4P2, PIP5K1C, PIP5KL1, PITX3, PLA1A, PLA2G15, PLAC8, PLAC8L1, PLAU, PLCB2, PLCB4, PLCE1, PLEKHA2, PLEKHA6, PLEKHA7, PLEKHG5, PLEKHH2, PLIN1, PLIN2, PLIN4, PLP2, PLPP2, PLPPR5, PLS1, PLSCR1, PLSCR4, PLVAP, PMCH, PMM2, PMP2, PNMA2, PNMA8A, PNP, PNRC1, PODNL1, POLR1A, POLR2A, POLR2J2, POLRMT, POM121, POMK, POP1, POU5F1B, PPBP, PPDPF, PPM1M, PPOX, PPP1R14B, PPP1R15A, PPP1R17, PPP1R27, PPP1R3C, PPP2R2B, PRB3, PRC1, PRDM1, PRDM12, PRDM8, PRDM9, PRELID3A, PRELP, PRF1, PRICKLE2, PRKCSH, PRM3, PRMT7, PROCR, PROS1, PROZ, PRRT2, PRSS12, PRSS21, PRSS50, PSAT1, PSG4, PSMA3, PSMA5, PTCD2, PTDSS1, PTGDR2, PTN, PTPRN2, PTRH2, PTX3, QPCT, QTRT1, R3HDM2, RAB15, RAB1B, RAB33B, RAB9A, RABGAP1L, RAD54L, RAD9A, RAD9B, RALYL, RAMP3, RANBP6, RAPGEF3, RAPGEF4, RARRES1, RARRES2, RASGEF1B, RASGEF1C, RASGRP1, RAVER1, RAX, RBL1, RBL2, RBM10, RBM20, RBM3, RBM34, RBM43, RBM48, RBM6, RBP1, RBP2, RBP4, RBP7, RBPMS2, RCAN1, RCVRN, RDH16, RDH5, REC8, REEP6, REG3G, REG4, RELL2, RERGL, RETREG1, REXO1, RGL3, RGS11, RGS6, RGS9BP, RHCG, RHOBTB1, RHOT2, RLN2, RNASE2, RNASE4, RNF112, RNF166, RNF25, RORB, RORC, RPAP1, RPGRIP1, RPL22L1, RPL27A, RPLP2, RPP40, RPS11, RPS4Y1, RRAGB, RRAS, RRM2, RRP12, RRP7A, RSPH6A, RTN4RL2, RXRG, RYR1, S100A1, S100A11, S100A16, S100A3, S100A8, S100A9, S1PR3, SAFB, SAMD12, SAT1, SCFD2, SCML1, SCN2A, SCN2B, SCN3A, SCRN1, SCUBE2, SEC61B, SEL1L2, SELE, SELENOP, SELP, SEMA3C, SEMA4B, SEMA4D, SEMA6B, SEMG1, SERPINA3, SERPINA4, SERPINB1, SERPINB3, SERPINE1, SERPINF1, SESN3, SETBP1, SETD1B, SEZ6L, SF3A2, SFRP1, SFRP4, SGF29, SGK1, SGTA, SH3GL1, SHANK1, SHC4, SHCBP1L, SHISA2, SHMT1, SIDT1, SIPA1L3, SKIC8, SKIDA1, SLC10A3, SLC16A6, SLC16A9, SLC20A1, SLC22A4, SLC22A9, SLC24A2, SLC24A3, SLC25A11, SLC25A13, SLC25A19, SLC25A22, SLC25A24, SLC25A27, SLC25A31, SLC25A34, SLC25A41, SLC26A3, SLC26A4, SLC26A6, SLC26A8, SLC27A1, SLC27A5, SLC27A6, SLC2A10, SLC2A12, SLC2A4, SLC30A2, SLC31A2, SLC35B1, SLC35F1, SLC36A4, SLC37A4, SLC38A2, SLC39A10, SLC40A1, SLC48A1, SLC49A3, SLC51A, SLC5A3, SLC5A6, SLC5A7, SLC6A1, SLC6A17, SLC6A5, SLC7A10, SLC7A4, SLC9A5, SLC9A8, SLCO1A2, SLCO1B1, SLCO5A1, SLCO6A1, SLFN13, SLIT2, SLN, SLX4IP, SMAD7, SMAD9, SMAP2, SMCHD1, SMG5, SMIM12, SMIM29, SMIM5, SMOC2, SNPH, SNRPD1, SNRPF, SNRPG, SNX31, SNX8, SOCS2, SOCS3, SOD3, SORBS1, SORBS2, SORL1, SOX10, SOX12, SOX6, SPAAR, SPACA1, SPACDR, SPART, SPATA18, SPDEF, SPDL1, SPEF2, SPEM1, SPHKAP, SPICE1, SPINK1, SPINT1, SPMIP11, SPP1, SPR, SPRR2B, SPTBN5, SRBD1, SREBF1, SRRM5, SRSF3, SRXN1, SSR3, ST14, ST18, STARD4, STAT4, STEAP3, STOML3, STON1, STX5, STXBP1, STXBP6, SUGP1, SULT1E1, SUSD5, SVIL, SYNE2, SYNPO, TACSTD2, TADA2A, TAF1B, TAF3, TAF4, TAGAP, TANGO2, TBC1D13, TBC1D17, TBC1D32, TBCC, TCEA2, TCIM, TCP11, TDRP, TEAD4, TENM2, TENT5C, TERF2IP, TEX29, TFAP2C, TFRC, TGM3, TGM7, THAP10, THBS4, THRSP, TICAM1, TIGD1, TIGD2, TIMM10, TIMM17A, TIMP3, TK1, TLE5, TLL2, TLR2, TM4SF18, TM6SF1, TM7SF2, TMCC2, TMEM107, TMEM132C, TMEM140, TMEM147, TMEM158, TMEM165, TMEM190, TMEM200A, TMEM220, TMEM237, TMEM254, TMEM54, TMEM70, TMEM71, TMEM8B, TMOD2, TMPRSS12, TMSB4Y, TMT1A, TNFAIP6, TNFRSF10A, TNFRSF11B, TNFSF15, TNMD, TNNT1, TNRC18, TNS2, TOB1, TOGARAM2, TONSL, TOR1AIP1, TP53INP1, TPM4, TRAFD1, TRAK2, TRAM1L1, TRAPPC6A, TRDN, TRIL, TRIM41, TRIM46, TRIM55, TRIM68, TRMT5, TRNP1, TROAP, TRPA1, TRPC1, TRRAP, TSC22D3, TSHR, TSLIG3C, TSPAN13, TSPAN32, TSPAN4, TSPYL1, TSPYL6, TTC14, TTC9, TTLL2, TUBA1B, TUBA1C, TUBA4A, TUBB, TUBB2A, TUBB2B, TUBB3, TUBB4B, TUBB6, TWIST1, TXLNB, TXNDC16, TXNIP, TYRO3, TYROBP, UBASH3B, UBE2NL, UBE2O, UBE4B, UBL7, UCHL1, UCHL3, UCK1, UCN2, UGCG, UHRF1, ULBP2, ULK2, UNC5A, UPF1, USB1, USP27X, USP51, USP9Y, UTY, VASH2, VEPH1, VILL, VIPAS39, VMP1, VPS13D, VPS37D, VWA3A, VWC2, VWF, WASF3, WDFY4, WDR31, WDR53, WDR86, WFS1, WIPF3, WNT16, WNT5A, WNT7B, WNT8B, XG, XIRP1, XIRP2, XKR4, XKR7, XRCC4, YARS2, YKT6, YPEL1, YPEL2, YPEL3, ZBED1, ZBED8, ZBTB16, ZBTB3, ZBTB42, ZBTB43, ZBTB48, ZBTB7C, ZCCHC13, ZDBF2, ZFP2, ZFP3, ZFP30, ZFP57, ZFPM1, ZFY, ZFYVE1, ZFYVE27, ZFYVE9, ZGRF1, ZIC4, ZMYND12, ZNF154, ZNF160, ZNF208, ZNF251, ZNF276, ZNF280B, ZNF317, ZNF347, ZNF385B, ZNF404, ZNF41, ZNF441, ZNF442, ZNF471, ZNF480, ZNF536, ZNF540, ZNF546, ZNF575, ZNF579, ZNF581, ZNF597, ZNF598, ZNF611, ZNF630, ZNF658, ZNF662, ZNF705G, ZNF721, ZNF763, ZNF787, ZNF79, ZNF844, ZNF865, ZSCAN16

Column: Table2.docx-0-Genes
Genes (5): CP, LPCAT3, SAT1, STEAP3, TFRC
